Paper: PMC8830683 (part 2 of 3)
Source: Rummagene, which extracts columns of genes from supplementary tables. Genes are given as human symbols even where the study used another organism, and not in the table's order.

Column: pgen.1009984.s033.xlsx-MK_SIPs-baitName
Genes (1188): GATM, PIGY, HINT3, PXK, KIAA0232, BOLA1, CCAR1, VPS41, UBXN2A, ANGPT2, GRAMD2B, RAP2B, ETFBKMT, CBR4, ADPGK, MTBP, PPP2R1B, XIRP1, CTBS, POU3F2, ZNF891, GAB2, CENPC, DTL, INSRR, RAD18, CTDSP1, CDKN1B, RPL23A, TIMP3, MTMR10, NXN, CAPG, HOXB4, CSTPP1, GSG1L, CHRNB2, FAM53B, VPS26C, GFOD1, CNTRL, CAV1, GUCY1B1, MAP3K5, CTTNBP2, TACR1, PAFAH1B2, CENPP, TMEM238, ATN1, ABCC4, FAM131C, HSPA14, EFHC1, STAMBP, CGN, MTAP, KLF3, HAUS6, ASPH, OXNAD1, TRMT10A, LEKR1, ABTB2, ZBED8, GNAI1, DMTF1, NFX1, ZRANB2, CA2, TIPARP, ANG, TMEM167A, NDUFS2, PAK6, PADI2, SOX4, AIPL1, NUAK1, IKZF1, LSG1, ZNRF1, LMO4, KLF7, SPATS2, ATP6V1G2, BBX, CEP63, OXSM, LEFTY1, FBXO11, SRP14, CCDC82, SPOPL, RPL7L1, NR4A2, TNFAIP3, MYOM1, CDKAL1, NCAPG, SLC44A3, GAPDH, HEY2, HNRNPH3, SPRED1, CNTLN, DUSP4, DPH5, H2AC21, HOXD13, EHMT2, SELENON, PLOD2, THPO, ARFGAP2, IKBIP, KLF14, SPRY2, CERS6, CDK6, CD200R1, BUD13, UTP3, AHR, STOML2, BMP6, NSD3, POLR2K, MARCKS, GLYR1, EXT1, NEK9, HOXB9, FBXO48, NDUFC1, COTL1, SGO1, EIF4G2, ACBD6, ITGA4, PACSIN3, PEX26, TMEM200A, TBPL2, TMEM223, ZAR1L, ATP1B1, GALNT10, H2BC11, STON2, INKA2, QNG1, NUCLEOLIN, CD69, NTRK1, MFAP3L, MSMO1, STXBP5, CLEC7A, LIX1L, TAOK3, H2AC20, SPRY1, TRAM1, SORT1, MGAT5, SELENOS, SSX2IP, PTGER4, DAPK2, BAG2, BCL2L11, METTL25B, POC1B, ANXA4, PHOX2A, FNIP2, EXTL2, BUB1B, IL1B, HNRNPA0, MED13L, LDLRAD4, CDKN2A, RPS13, CCDC184, HLA-DOB, RNASEL, HOXA4, PFN2, PDGFRA, ATOSA, KPNA5, RRM2, ATP6V0A1, CYLD, CXCL2, PICALM, NUP107, HES1, RASA1, TMEM70, VCPKMT, TBP, RPE, COL11A1, MTSS1, FST, KIAA1614, CH25H, H4C9, RGS2, CCNB1IP1, KIF20A, LRRC8D, ANGPT1, GOLT1A, SLITRK6, DPAGT1, TG, RPL28, FCHSD2, NAA15, OR1K1, HOXB8, TRAPPC8, TNRC6B, WDR77, PSMB1, TSHR, ATG16L2, ACTR3B, SCG5, BFSP2, PTCD3, NPHP3, GNPDA1, MTTP, C4BPA, PTPN12, PRMT2IP, CPED1, KANSL1L, SLC45A1, CYP26A1, PLCL1, NEK5, PHF12, PIGO, SSTR2, GPR137B, EED, DGKH, OSBPL3, NFKBIL1, H2BC3, PDLIM5, HIPK2, UBE3D, MYSM1, HNRNPA2B1, ARID2, TIMM10, H2BC9, DHRS12, FRAS1, APEX1, WIF1, PLEKHB2, LCA5, MCM3, ZNF10, TMEM263, CHRM5, PIEZO2, SETD9, HJV, PPBP, PLCXD2, LYN, AGBL3, HOMER2, DCAF16, WDFY2, AGPAT5, SQLE, FOXN2, LONRF1, HTR6, GTPBP4, PPID, VDAC3, RPS26, PNKD, BTN1A1, PDE5A, NCOA2, SEZ6, RMI1, RDH10, CHSY1, IRF2BP2, TRMT6, BMPER, APLF, DUSP29, POLR1A, INPP5A, TRAPPC3L, NUDT6, COL23A1, INHBE, MRPL52, YPEL4, CHD7, MLC1, MAML3, ITGA9, SIX2, ERAP2, ADAM10, RPL7, PPP1R21, MRE11, ADAMTS4, DNAH3, EVA1C, SUDS3, BCAT1, MRPS28, GSK3A, FXN, NLN, ABI1, FNIP1, NUDCD1, VPS45, NSUN3, CHML, XRCC4, ERF, SDC3, KCNQ5, TESK2, ZBTB39, CRB2, GADD45A, DECR1, FXYD2, DENND5A, SIGLEC5, SERTAD2, MINDY2, H3C11, PLCB2, TWIST1, PSMC3IP, JADE2, UBR4, ZNF639, PIAS3, ACO1, MAB21L2, CKAP2L, PYCARD, SELENOH, H3C3, ZSCAN16, RTTN, FOXL2NB, NME2, CMIP, AHNAK, AFF1, SF3B1, AMD1, SAMD3, PNP, TBC1D10B, CEACAM18, ETS2, CISH, FLI1, FNBP4, AFG2A, DENND4B, BIVM, NQO2, AFG2B, HOXC6, TAL1, MYLIP, NPL, ACTR3, IRX3, H3C4, ARFGEF2, H2AX, TOGARAM1, KLHL6, SCN2A, H1-5, HSPA1A, PRSS36, CDKN2B, MICAL2, ADAMTS15, YOD1, FCRL6, LIAT1, CCNJL, TCTN3, IL1RAP, ERCC4, COL12A1, ODC1, RASAL2, BEND6, C3orf49, TBX2, UBE2Q1, WARS1, GTF2A1, CBFA2T3, DORIP1, MAT2A, H4C5, PRSS35, ANKRD46, ALAD, DCK, AADACL4, H4C8, PIK3R3, ABCC12, RNASE4, SAXO6, JADE1, MICAL3, HEY1, GNAI3, SLC9B1, CAPZB, SIK2, FOXL2, HOXB6, PLGRKT, H2BC14, ARL4A, RRM1, AKAP10, MED12L, NXPH3, SLC29A3, TBC1D23, NR4A3, NEK8, PEX11B, CADM3, EPS8, DUSP5, IKZF2, EPS8L3, NDUFB6, URB2, BIVM-ERCC5, LTBP1, RPAP2, ANKRD63, PFKFB2, KCNJ15, AAAS, ETS1, KAT6B, RHOB, GLUL, SIK3, CD47, PLEKHF2, SOX2, RSPO3, ABHD10, H3C12, FTL, SHISA2, APOA5, THBS1, SHPRH, KLHL24, SATB2, SNRNP27, STAG1, CXCL8, ZNF433, PRKACG, SLC25A51, C3orf52, TMEM127, MKLN1, CDK15, YWHAZ, PDHX, ADAMTS1, KHNYN, C9orf43, FGF18, HOXD3, QKI, DDIAS, RESF1, MAP7, FIRRM, LETMD1, ACTRT2, POLR3B, AHDC1, KRIT1, TSPAN1, SPMIP7, DAD1, CDNF, SPA17, MGME1, DKK1, DNAJA1, FAM43A, SLC25A3, TTC1, TIPE2, H2BC13, PPIP5K2, BRD8, DSEL, MYB, CX3CR1, MMADHC, SLC30A7, MDM2, ELOVL3, CHMP3, MCTP1, ZNF217, C4BPB, H2BC21, PRDM16, PHTF2, MAGEL2, CALCB, CPOX, NIF3L1, CASP10, SLC24A3, C15orf40, SMU1, IGFBP3, HOXD9, ENY2, FRY, GAR1, SOCS2, HLA-DRA, INTS4, ZNF668, TGFBR2, H4C7, PPIL4, CBLN3, CCR1, JUN, SGTB, SAMD8, DCTPP1, NPR1, BOD1, MAP2, STAM2, AHCYL1, SLC43A3, FOXF2, UROD, H3C2, PLK2, SIGLEC14, TMEM14A, HOXD8, SORBS1, OARD1, RAMAC, RRBP1, TFAP2E, SLA, RAB11A, NHLRC3, COA1, MR1, ERICH2, IGFBP5, BMP3, CORO1C, KLHDC10, GTF3C6, PAWR, HOXA13, ITGA10, TPRG1, TRMT13, STRAP, SLC9C1, CALCRL, NNMT, SEMA3D, NDUFB9, REEP3, CDK17, NTMT1, RFXAP, PLS1, PIPOX, SRP19, NOP2, RHAG, SLC25A48, H2AC11, TMEM260, JAK2, SPAG1, LPP, FOSL2, PRR5L, H3C7, WDR59, H3C8, TEDDM1, PDE3A, SH3PXD2A, DARS2, DLX2, CFAP54, H2AC12, TRIO, MXD1, SELPLG, TGFB2, SOX6, IBTK, HECTD3, ZC3H12C, DEPTOR, IGF1, NFAT5, NHLRC1, FAM78A, VAV3, H2BC12, H4C12, HNRNPK, C1RL, ZNF397, APTX, VIM, NPAT, CDK5R1, KLHL2, FAT4, OR5B21, GADD45G, NCAPH, STIM1, MSL1, H2BC17, ASB8, FSD2, ADHFE1, CENPH, NUMB, GTF2E2, THNSL1, HNMT, RFTN1, HMGCS1, MYH11, ITGA6, OLFML3, APBA2, TDRD7, GPD2, DUSP2, RASGEF1B, PTPN4, C4orf36, SPDYE4, RAMP1, CXCL12, TXNIP, CACYBP, FOXC1, TNS3, ANKUB1, CAVIN1, NETO2, CDC50A, DDX20, HIKESHI, CALHM4, TMEM114, RNF7, ZPBP, EPHB3, LRRC8C, SNX18, ABCB5, P2RX3, APAF1, BHLHE41, GPR84, AARS1, DSCC1, CENPF, ZBTB16, KIF27, WWP1, CLP1, CCDC42, KCNK9, ARMC5, GIN1, CBX3, ZPR1, PTGER3, MFAP3, GAD1, PLEKHO1, DST, NF1, LYSMD4, PIGV, CDK7, NKX6-1, ADORA2A, PLXNA2, C1QTNF2, PRDM1, SLC23A3, WDR25, RNASE11, TBXAS1, IGF1R, LIX1, KAT2B, PROSER1, DLX1, NTS, CNNM4, MTMR11, RAB32, CIAO1, BOLA3, NPY4R, MB, TRIB2, TET2, PYURF, GTPBP8, YTHDC2, CNNM2, APIP, HOXB3, H2AC14, CRIM1, RGS16, METTL13, RPL34, HMBS, RPF1, RRS1, IFNK, PADI3, CYFIP1, ENKUR, GATAD1, PUM3, HSPA9, SLC35B1, INTS3, DNASE2B, CXCR4, DUSP23, LHX2, C1orf162, SIRT5, DNAJC1, ACTB, GPRC5B, TMEM108, DNAAF2, DLX3, TTC32, ZDHHC5, INPP4B, PBLD, DCAF1, FAIM, ANKRD35, INTS7, ATAD2B, UBN1, TATDN1, CHRM3, ISCU, AUH, ANKRD6, SIX1, AMHR2, CHD1, ELL2, ATOH8, PDZD9, AVPR1A, SEMA3C, HOXA3, TRAM2, CYREN, CSGALNACT1, PLEKHM3, MSL2, SMCO4, MARCHF8, PTBP3, SOS1, H2AC4, FZD5, MEST, TMEM158, POLE3, TEP1, TMEM192, CTHRC1, CCNB1, FAM177B, WIPI1, ANXA3, CCN1, BTBD1, ZBBX, SCOC, TOR1AIP2, C1R, PHLDB2, H2AC7, GATAD2B, HOXA6, TFAP2B, SH2D6, FAM114A2, IGSF10, SLC7A7, ADRA1B, HOXD12, PRCP, GALNT4, KCNC1, RGS3, PRIM2, DMAP1, CD274, AAMP, SSPN, GPR88, FMNL1, ST3GAL5, DPF3, NUDT4, PHLDA1, EMG1, POU3F1, SMARCC2, CDK19, CTNND1, DDX19B, CD55, SPATA20, C12orf57, GIMAP8, RBM45, C1orf53, EDN1, SSR3, AKR1C3, TUFT1, ABCB10, TUBAL3, EPN3, KCNA2, FGFR1, THBD, IFT27, DHRS3, TNFAIP8, RAPGEF2, PIK3CA, ARPC1A, AMPD2, HSPA1L, RPF2, CD200, NME1-NME2, GDNF, FOXC2, SPATA1, GLCCI1, SPIRE1, ZDHHC2, IGSF8, FUS, FZD6, SASS6, CYP17A1, BASP1, H2AZ2, UBASH3B, POMP, C11orf58, LYRM9, NBL1, CABLES1, MLLT3, DSCAML1, NRP2, ISG20L2, CEP70, HOXB5, TMEM60, ADCY4, FH, ADAMTS6, NRXN2, SAMD13, MARCHF3, DOP1A, LETM2, ABCA5, VPS18, ZNF451, TAF5L, GSAP, CTDSP2, OSBPL11, SMC3, FOS, APOBEC4, H2AC16, HOXC9, PIP5K1B, GLMN, NGLY1, PHB2, PCBP1, SSRP1, PMPCB, ABCF3, SNRPA1, NEMP2, METTL18, SMNDC1, CACNA1G, MMP20, DAAM1, B3GNT2, DDX39B, PIP4P1, ANKRD33B, LHX9, RYBP, ACSL6, NOL8, MCM8, TRIB1, MYL11, H4C11, GPX8, ATP5PB, SOST, PCF11, SNX5, FGGY, ACKR5, F2R, MYL12B, CTDSPL, SKAP1, FBXO43, MARCHF7, H3C10, PGK2, BRD7, RSBN1L, CCNA1, C2CD2L, GNG5, MAP3K1, APP, CEP20, SERPINB1, ARHGAP21, MEIS1, CDC26, MND1, CCAR2, PNOC, KLHL3, LRBA, EOMES, NIBAN1, KIF26B, MCTP2, ASAP2, SST, BCL9, ASH1L, ANKIB1, ZNF267, UNG, TM7SF3, NDST4, CCDC90B, MCPH1, HEBP1, CCN4, EN1, RYR3, BRCA2, SESN3, FYB1, KCNMA1, SPECC1, NELL2, LDAF1, ANKRD49, TMTC1, PSMD12, SLK, FOXP2, ZNF646, ZFP36L2, BHLHE40, IFT74, RAB13, CENPL, GLG1, HDDC2, ASB4, H4C13, SIM1, TLCD1, FOXN3, ARRDC3, PRPF4, HIF1A, TRDMT1, MYCN, LGALS8, MXD3, PGRMC2, CARMIL1, NME1, SLC17A6, OSR1, LY6G6F, DTWD2, TICAM2, BCL6, NBN, F3, SEPTIN7, BRSK1, FAM13B, FOXP1, POC1B-GALNT4, TM2D3, PCDHA2, MAPKAPK3, ADAMTS8, H2AC13, ALDH1B1, HERC3, RNF220, MEX3B, TOGARAM2, MATN1, NEK10, DPYSL5, CRBN, TMEM179B, SIAE, SUV39H2, SAMD4A, RAB30, FAN1, EPGN, CSMD3, TBC1D7, FBXL18, TYW5, PF4V1, ELOC, GNAQ, GPR19, ZKSCAN8, BEST1, PSMG2, GPR61, C1orf216, JRKL, HERC1, SGMS1, HS3ST1, ADIPOQ, ZNF268, RELCH, CHRD, ZNF326, SFR1, AKAP12, PCCB, MOB3B, ATM, HOXA5, MYC, CHD4, BIRC2, CCND2, BCL2, IVNS1ABP, NHEJ1, LRCH1, CELF3, DLX6, PTPRJ, EPHB6, SH3BGRL2, GOT1, INSL6, PELI2, E2F3, PAX5, PIGN, KRTAP3-1, DUSP6, NRP1, RBM4B, CHD8, UBE2W, ANAPC13, SLFN12L, ARTN, KLF10, KLHL28, BDH2, SECISBP2, RPS27, OSGEP, ABCA10, CEP128, MRPL13, KIAA1586, STK32B, TNPO1, DHFR2, CAVIN2, MESP1, MANF, KCNH1, H2AC17, ATXN1, ZNF572, TIAM1, C9orf50, CLEC9A, RHOG, PLPP5, TTBK2, FEM1C, RFLNA, CMTM6, LYRM2, PABIR1, CDKL4, VEGFA

Column: pgen.1009984.s033.xlsx-MK_SIPs-ENSEMBL_GENEID
Genes (1157): SIX1, TMEM14A, TMEM223, METTL13, NME1-NME2, MRPL13, OSGEP, FOXC1, CDK5R1, SSPN, KAT2B, MCTP1, PEX11B, HOXA6, HAUS6, TIPE2, RYR3, UBE2W, TRIB2, REEP3, ARL4A, STXBP5, INKA2, STIM1, ADAMTS1, SGO1, RSPO3, CHD8, JADE2, PHF12, CENPP, LRRC8D, TG, GPR61, FGF18, PHTF2, GNAQ, NUCLEOLIN, BMP6, APTX, SEMA3D, ADAM10, SOX4, QKI, HNMT, FGGY, CELF3, HSPA1L, MINDY2, VAV3, SHISA2, TBC1D10B, NSUN3, SLC25A3, KIF26B, TAOK3, NLN, PLCXD2, INSL6, HOXA5, YPEL4, YOD1, GPD2, TMEM238, MXD3, DDX39B, XIRP1, THPO, SPAG1, SLC30A7, ADAMTS4, MICAL2, TIPARP, CRBN, ARID2, HOXA13, SUV39H2, IGF1R, RPL7L1, NEMP2, NR4A2, NDUFB9, HEBP1, GSAP, SCOC, WDR77, MTSS1, PEX26, ATP6V1G2, CNNM2, GDNF, ABCB5, DENND5A, RPF1, DEPTOR, ITGA9, NETO2, ABCA10, TNS3, HOXB9, SLC45A1, PAFAH1B2, SPATA20, DUSP2, SLK, TEP1, LRBA, SELENOS, PMPCB, PHLDB2, AFG2B, LCA5, RDH10, INTS3, ZNF451, HERC1, GTF2A1, MED13L, PDZD9, LHX2, AHCYL1, C1QTNF2, CEP70, OSBPL11, KRTAP3-1, ADAMTS15, CH25H, CEP128, ACTB, ANKRD6, UBE3D, CHML, LY6G6F, UBE2Q1, ASB4, HIKESHI, RPS26, PYCARD, H1-5, FSD2, HJV, EHMT2, SH3PXD2A, C4BPB, POLE3, NTRK1, MCM8, KCNK9, LDAF1, FOSL2, MDM2, APIP, SSR3, RASAL2, MCM3, ANXA3, FXN, SLFN12L, CADM3, INTS4, GOT1, SGTB, ZBTB39, IVNS1ABP, ENY2, SNX5, MARCHF8, GLMN, ADCY4, CEP20, SIK3, NCOA2, NXN, RHOG, NR4A3, ZDHHC2, PIK3R3, SASS6, TSPAN1, RRM2, ODC1, MAPKAPK3, CBFA2T3, CDK17, SRP19, TBP, TLCD1, PFN2, ACO1, ANKRD35, TCTN3, DCK, ANGPT2, MYH11, CCR1, H2AX, PTPN12, C11orf58, PF4V1, PRR5L, AKAP12, TAF5L, APAF1, TIMP3, RSBN1L, TMEM70, TMEM179B, SEPTIN7, CPOX, ACTRT2, SLC24A3, DLX3, H2BC21, MAP2, ASPH, EPS8L3, SPA17, GTPBP8, GPX8, MLLT3, CDK6, IRF2BP2, VPS18, RAB32, SNX18, NUP107, SPOPL, KIF20A, KPNA5, PIGN, URB2, NCAPH, COL11A1, NKX6-1, CTDSP2, ANKUB1, DSCC1, CISH, HOXB3, MGAT5, PLEKHB2, SNRPA1, SEZ6, RNASE11, WWP1, FAM131C, PTGER3, CHD7, PCCB, THBD, KLHL24, SECISBP2, TPRG1, ST3GAL5, EFHC1, CTNND1, TMEM200A, SOX2, CDKN1B, SRP14, GOLT1A, NHLRC3, FEM1C, CDKAL1, GTF2E2, NEK10, ETS1, FRAS1, LETM2, ARHGAP21, INSRR, PSMB1, PPID, MATN1, CKAP2L, H2AC21, PRIM2, SOS1, ANKRD46, DKK1, TMEM114, SPATA1, INPP5A, ARRDC3, HOXC9, GATAD1, MMP20, ZNF267, TOGARAM1, LYRM9, SIRT5, MTMR11, TMEM158, TMEM60, IFNK, MTMR10, PELI2, NRP2, PNOC, CFAP54, LMO4, ZBED8, ZPR1, SIX2, CRIM1, CCDC90B, P2RX3, SPATS2, FRY, AKAP10, PDHX, APOA5, HOXB6, MYSM1, DNAAF2, MICAL3, AAMP, FBXO11, ZAR1L, PIP4P1, EED, INHBE, PLGRKT, CCND2, DDX20, ADORA2A, EOMES, PTGER4, FOS, CAVIN1, POC1B-GALNT4, VPS41, EXTL2, PADI3, TNRC6B, DTWD2, FAT4, ABCB10, ATP5PB, MGME1, MOB3B, RAMAC, SLC9B1, UBASH3B, DMTF1, C15orf40, KIAA1586, HSPA9, EXT1, MYCN, PACSIN3, KLHL3, ZNF10, TBXAS1, TRAM2, FIRRM, FLI1, SAXO6, MAB21L2, PHOX2A, RFTN1, THNSL1, MRPL52, C1RL, JADE1, HDDC2, UBXN2A, JUN, FOXF2, RNASE4, SNRNP27, FZD5, FOXN2, ETFBKMT, RASGEF1B, BHLHE41, ASAP2, RPAP2, FBXO48, IGSF10, SGMS1, PROSER1, C3orf52, TMTC1, STAG1, RAB11A, LRRC8C, MYB, CCDC82, FOXL2, BIVM-ERCC5, C4BPA, RPS27, DENND4B, HNRNPA0, SPIRE1, SPECC1, TRMT13, ALAD, HINT3, MESP1, WARS1, PXK, SOCS2, RAB30, CDK7, ATM, C2CD2L, SLA, GATM, BASP1, POU3F1, CASP10, RNF7, FAM78A, P3R3URF, B3GNT2, MAP3K1, CHD4, FOXL2NB, IGSF8, POLR1A, NIBAN1, ANKIB1, TET2, NFKBIL1, CDNF, NUDT6, HECTD3, RAP2B, ARMC5, COL23A1, AVPR1A, CAPG, PLK2, PPIL4, C12orf57, NIF3L1, H2BC11, SAMD8, PNP, CCNA1, ELL2, ANG, CNTRL, COA1, TUBAL3, THBS1, DAAM1, BUD13, NRXN2, SERTAD2, KCNJ15, F3, BFSP2, CMIP, HNRNPK, HNRNPH3, SELENOH, PGK2, DPH5, C4orf36, CNNM4, MSMO1, SIK2, UNG, ZNF668, PPBP, ITGA6, SATB2, CYLD, KCNA2, C1orf162, DAD1, ACTR3, GAR1, IGF1, LGALS8, SELENON, PLEKHF2, MAT2A, PDE3A, HIF1A, TUFT1, POMP, H3C4, NNMT, COTL1, CALCB, APBA2, GADD45A, IFT74, XRCC4, DHRS3, CXCL12, GSK3A, CAV1, SPMIP7, SPRY1, NDUFB6, HLA-DOB, GLUL, SH3BGRL2, TAL1, ZKSCAN8, CLP1, GPRC5B, C9orf43, GNAI1, BOLA3, POU3F2, DPF3, PADI2, NHEJ1, FGFR1, ASH1L, IKZF1, PTCD3, ZNF433, GPR137B, PFKFB2, GIMAP8, DUSP23, DARS2, FOXN3, H2BC13, AFG2A, MSL1, AHR, KCNH1, UBN1, TM2D3, NDST4, HOXA3, MARCHF7, CEP63, NDUFS2, CNTLN, TBX2, FOXP2, CACNA1G, CX3CR1, H3C12, MCTP2, CA2, BIVM, CDKL4, ACSL6, WIPI1, PUM3, PYURF, TRIB1, NHLRC1, TTC1, INTS7, TDRD7, BMPER, NUDT4, SFR1, ZRANB2, DSCAML1, H4C11, SKAP1, ITGA10, BMP3, KLHL2, PRPF4, STK32B, ATP1B1, HTR6, BEST1, SUDS3, GLG1, FAM53B, LYRM2, KIAA0232, MTAP, SLC9C1, BCL9, RBM4B, SETD9, FST, PIEZO2, DSEL, SLC29A3, CORO1C, DNASE2B, GALNT10, MSL2, MB, RBM45, TNPO1, CHRNB2, TMEM108, CDK19, CBLN3, SLC43A3, CENPL, RPS13, TFAP2E, STAM2, E2F3, EIF4G2, AGBL3, TACR1, FAIM, FBXL18, CCAR2, PPIP5K2, MAGEL2, HOXD12, CD200, PCF11, AGPAT5, PIGV, TMEM192, FXYD2, ATOH8, OXNAD1, CCN4, PDGFRA, H2BC12, PHLDA1, FNBP4, CD55, DNAJC1, SDC3, ANXA4, GAB2, ZDHHC5, TIMM10, DPAGT1, RASA1, DUSP6, TRIO, HOXB4, CPED1, CXCL2, GLCCI1, MEST, LRCH1, CTDSP1, IKZF2, TWIST1, ANKRD33B, ACTR3B, MEX3B, CD274, MFAP3, H2AC20, ZNF217, HOXD9, SLC17A6, GPR84, MYC, RRM1, GAPDH, IFT27, CENPF, CARMIL1, KLHDC10, EPHB3, SOST, NOP2, HLA-DRA, FAM13B, ATG16L2, GLYR1, DLX2, TGFBR2, SPDYE4, ZNF268, ATOSA, RTTN, PCDHA2, IGFBP3, PSMC3IP, GNG5, AFF1, EPHB6, KCNMA1, ZSCAN16, ATN1, DCTPP1, ASB8, BRSK1, HNRNPA2B1, SERPINB1, RPF2, SEMA3C, ISG20L2, BRD8, RFXAP, CHD1, PAWR, IL1RAP, CXCR4, MND1, BOLA1, NPL, TICAM2, IBTK, IRX3, DHFR2, OR5B21, ABCC12, CBR4, CERS6, ADAMTS6, TM7SF3, NME2, WIF1, INPP4B, CYREN, METTL25B, TRDMT1, LSG1, TESK2, TBPL2, LTBP1, FAM43A, CHRD, VCPKMT, DNAH3, UBR4, TEDDM1, AMHR2, PRSS35, CLEC7A, DNAJA1, RRS1, CHMP3, EMG1, ARFGEF2, SLC25A51, CTTNBP2, BCL2, TBC1D23, RPL28, UTP3, NF1, ADHFE1, H4C8, ABI1, SQLE, TRMT6, FCHSD2, RELCH, PSMD12, GSG1L, OR1K1, GPR19, ATXN1, HOMER2, MAP3K5, HSPA1A, YTHDC2, PGRMC2, SIAE, SSX2IP, ADIPOQ, APLF, RGS3, PRKACG, SPRY2, CDC26, MARCHF3, APP, TRMT10A, CAVIN2, GNPDA1, EPN3, MRE11, ETS2, ZNF639, CSMD3, SCG5, OLFML3, PBLD, KIF27, TRAM1, NUAK1, NRP1, GAD1, RGS16, HES1, MR1, HMBS, HEY1, BCAT1, ERCC4, SMC3, FAN1, SIM1, SIGLEC14, ADPGK, LIX1, HIPK2, DUSP4, AAAS, NUDCD1, SMCO4, EN1, PPP1R21, MKLN1, CD47, TGFB2, CSTPP1, PLOD2, HOXA4, SPRED1, ANGPT1, BIRC2, OSR1, TTC32, KCNQ5, SMNDC1, ATP6V0A1, NELL2, NXPH3, HEY2, AHDC1, MTBP, PLPP5, TOGARAM2, TMEM127, RRBP1, MAML3, NPAT, ITGA4, MFAP3L, VPS45, ISCU, ATAD2B, CDC50A, SLC35B1, RPL34, SH2D6, KLHL6, CCDC184, NPY4R, EDN1, H2AC7, C1orf216, DMAP1, DORIP1, RAMP1, FCRL6, PIGY, CYP26A1, CHRM3, TSHR, LDLRAD4, VPS26C, BTN1A1, NFX1, KLHL28, KANSL1L, HOXD13, SHPRH, CCNB1, RGS2, GPR88, ENKUR, PLCB2, BDH2, RAB13, HMGCS1, RESF1, POC1B, DHRS12, SLITRK6, RHAG, TRAPPC8, CGN, BTBD1, MAP7, CTBS, FTL, CTDSPL, AMPD2, PPP2R1B, PAX5, GIN1, AIPL1, CTHRC1, BHLHE40, ZNF646, MTTP, SSRP1, ERAP2, LETMD1, NGLY1, EPGN, LYSMD4, NPHP3, DDIAS, AADACL4, SMARCC2, CCN1, CALCRL, KAT6B, NBN, JRKL, CACYBP, FMNL1, BAG2, NOL8, BCL2L11, ARFGAP2, SAMD3, GRAMD2B, PLEKHM3, MXD1, MYOM1, APEX1, SAMD4A, PIP5K1B, QNG1, ERF, RPE, CDKN2B, H2AZ2, FUS, DCAF16, CEACAM18, C3orf49, GATAD2B, CDK15, MYL11, PRSS36, DPYSL5, ZNF326, SELPLG, DCAF1, MCPH1, F2R, GALNT4, SMU1, GFOD1, ALDH1B1, JAK2, DGKH, MANF, TYW5, EPS8, GADD45G, NSD3, NTS, WDR59, SORBS1, RPL23A, ABCA5, CENPC, DOP1A, H2AC13, GNAI3, FH, PIK3CA, PICALM, METTL18, PTBP3, KLF7, STRAP, HS3ST1, PLCL1, GUCY1B1, POLR2K, NCAPG, FZD6, PTPRJ, CDKN2A, RMI1, LEKR1, ANAPC13, FAM114A2, MYL12B, CXCL8, ARTN, VIM, OARD1, DDX19B, STOML2, ADAMTS8, ELOVL3, PCBP1, MLC1, MED12L, VEGFA, PRCP, HERC3, IL1B, ZNF891, TTBK2, DLX6, ZBTB16, SLC7A7, ABCF3, LONRF1, IKBIP, MAIP1, SLC23A3, CAPZB, LIAT1, HOXD8, TMEM167A, TFAP2B, FOXP1, PLXNA2, HSPA14, TMEM263, DUSP29, KLF3, KRIT1, CENPH, FAM177B, CLEC9A, PABIR1, PDE5A, KIAA1614, CHRM5, ANKRD49, MRPS28, HOXD3, NEK8, RAPGEF2, LPP, HOXB5, KHNYN, DST, DAPK2, NDUFC1, AARS1, LEFTY1, PRDM1, ERICH2, FBXO43, OSBPL3, CSGALNACT1, KCNC1, MMADHC, AUH, NAA15, PIPOX, CABLES1, PNKD, NEK9, ANKRD63, BCL6, TIAM1, H2AC11, CCAR1, CMTM6, BEND6, TRAPPC3L, ZNRF1, ZPBP, SOX6, OXSM, PHB2, MYLIP, CD69, DUSP5, SCN2A, ZC3H12C, TNFAIP8, RNASEL, CCNB1IP1, AMD1, C1R, CIAO1, SF3B1, BRCA2, EVA1C, MEIS1, IGFBP5, ADRA1B, PIAS3, CHSY1, UROD, CD200R1, RAD18, DECR1, CALHM4, SESN3, SST, STON2, DTL, ZNF572, BRD7, NTMT1, GTPBP4, SSTR2, ELOC, TATDN1, STAMBP, CBX3, RYBP, WDR25, RPL7, FNIP2, ZBBX, PSMG2, C9orf50, RHOB, BUB1B, VDAC3, ARPC1A, PIGO, LHX9, APOBEC4, ABTB2, WDFY2, PRDM16, C1orf53, YWHAZ, TMEM260, CYP17A1, NFAT5, GTF3C6, BOD1, PRMT2IP, CRB2, LYN, PLEKHO1, SLC44A3, HOXC6, PLS1, FYB1, ZFP36L2, NPR1, NQO2, DLX1, SORT1, ZNF397, ACKR5, CCNJL, AKR1C3, KLF10, RNF220, TNFAIP3, AHNAK, ABCC4, HOXB8, COL12A1, FOXC2, FNIP1, PTPN4, CCDC42, NME1, NUMB, ABHD10, NEK5, BBX, PDLIM5, SAMD13, POLR3B

Column: pgen.1009984.s033.xlsx-nCD4_SIPs-baitName
Genes (979): CD48, SP110, DDIAS, RTTN, OTUD4, NME2, RASGEF1B, ADGRV1, SEL1L, BUD13, H3C4, HMGN1, FOXC1, PRCP, CASTOR1, GOLPH3, IL7R, TXNIP, ANKRD63, VOPP1, WDR64, ZBBX, RASSF3, DHFR2, UBALD2, CAPSL, SPAG16, PHTF2, RPUSD4, NOCT, VAMP1, NGLY1, ADAMTS6, TINF2, C12orf57, TLE3, ZNF891, SNRNP27, TOP1, FSD2, PDZD9, CD200, ASB4, CREBZF, CCND2, RHOG, FBXO11, TBC1D2, HAUS6, TOGARAM1, SNX5, SOX4, AKTIP, CD5, H3C3, BACH2, STAMBP, ANKRD46, AGPAT5, DIMT1, HOXB3, HEY2, MTTP, RNASEH2B, FOS, FASTKD3, RPE, DDX10, U2SURP, ATP6V1H, FAM177A1, H3C10, CDKAL1, C9orf50, NABP1, GTF2A1, FIRRM, SMNDC1, SMPD1, TBC1D23, SFR1, SLC2A13, CARMIL1, KLHL28, NCK2, OMA1, IKZF1, PGRMC2, PTPRJ, RANBP9, MAML2, H3C11, DPH5, MAP3K7CL, PUS3, KLHL2, ATM, VAV3, TCEANC2, FCMR, RHBDD2, SIK3, GKN2, H2AC17, HIKESHI, THNSL2, GRAMD2B, BDH2, EN1, MYL12B, RAD18, ZHX3, FMNL1, SESN3, PTPN4, CREG1, GPRC5B, VPS26B, GIMAP1, TIMM10B, ATP5PB, ISG20L2, RSBN1L, ZNF783, MEGF9, LPIN2, NNMT, TRIM33, WBP11, ESYT2, TMEM260, CEP44, RGS2, GALNT4, EXT1, TESK2, EEF1A1, SPMIP7, TMEM223, SLK, RPL23A, H1-5, TM9SF1, CHD1, MCM9, CHMP4A, CUL2, APAF1, NXN, NRP2, BOD1, PLAA, BCL9, ARSG, H2AC4, SATB1, FAM3C, RPL7, INTS8, VIM, SSBP3, RWDD2B, ADAM10, GBP5, BCL6, DOK2, CHML, SRP72, CBLN3, TOP2B, FAM114A2, TMED7, RPS7, ILK, ANKH, CGGBP1, NME1-NME2, TYW5, AMN1, TBC1D15, IGSF9B, SESTD1, NTMT1, CTDSP1, PLAG1, NXPH3, BRSK1, PRIM2, EXTL2, TMEM59, COPS2, H4C5, NDUFC1, DHRS3, PPWD1, DMTF1, SLFN5, HSPA14, AIRIM, ANAPC10, BIRC2, GMPR2, GAPDH, GNAQ, UNG, CAPZB, TBP, FBXO33, TIAL1, NOA1, TMEM70, ACSL6, SIRAL1, ACRBP, EML4, ETS1, UBE3D, RNMT, NEK10, IBTK, KAT2B, CHD7, ANG, IL19, MFGE8, PPIL4, ABHD10, MKKS, TMEM243, FNIP2, SPAG1, ACAD8, GPCPD1, ACBD6, SUDS3, SP140, NAA35, DUSP5, IRF2BP2, C7orf25, SAMTOR, H2AJ, SLC45A1, PSMD5, DERL1, HIVEP2, AAMP, HOXB4, CTDSP2, NOP2, GBP4, CLDND1, PSMB1, ACTR3, MRPS17, TK2, CCT8, HINT1, H2AC7, SLC17A6, AASDH, TTC39C, NSUN6, FBXW2, IGFBP5, ITGA4, ZNF703, KRCC1, ANKRD31, FH, CREB1, GTF2E2, TGFBR2, H4C13, CNEP1R1, SERPINI1, CYRIB, AFF1, C12orf60, TIAM1, ALKBH1, SLFN12L, OSR1, CEP70, SLC35B1, TRAPPC3L, JADE2, RPL28, PSMA1, AP3M2, NCAPD3, CALCB, FKBP3, ZRANB2, CERS6, CCDC86, APOA5, MDP1, GNB3, ZFP36L2, B4GALT1, CSGALNACT1, MRPL13, RABGGTA, H1-4, RESF1, WDR77, SERPINB1, MCPH1, SC5D, GIMAP8, NAP1L1, LIAT1, NHLRC3, MAP3K1, CCDC89, MAML3, ZPBP, GAD1, CBX3, MAGEL2, MRFAP1, SEC24B, RBM26, PABIR1, GAR1, BHLHE40, AP3S1, PPID, TRMT10A, ZNF133, LRRC8C, ELOC, SIAE, LYRM7, ACTR6, OXSM, CCDC83, RRM1, PIGV, TAF10, WIPF1, RRH, FEM1C, BLOC1S4, SMC3, ING4, MARCHF6, YOD1, AGBL3, ZFR, FYN, SMARCC2, LRCH1, CEP152, NCAPH, WIPI1, LPAR5, UBE2W, CHCHD7, C3orf52, TMEM14A, PARP8, BTBD18, PRKACG, METTL25B, SEC61G, TTC32, FOXP1, CENPL, PDHX, H3C8, C15orf40, ERF, TRIP12, AXDND1, NDUFAF4, SNTB1, CYB5R5, PLPP5, SSR3, CD2, H2BC5, PRPF39, MARCHF9, HIF1A, WFIKKN2, ARL5B, FANCM, GOT1, NR4A2, KCTD21, INTS4, TOPBP1, SLIRP, ZPLD1, TRAF1, CISD1, MMADHC, ZDHHC2, CREM, CHRNA1, CDKL4, NBN, LDLRAD4, N4BP1, RFXAP, PFKFB2, H3C6, ERICH2, ISCU, LPIN3, PRR19, H4C11, SNX14, BRWD1, DUSP2, GALK2, EFHC1, H4C9, CD55, NEDD8, PEX11B, ZFC3H1, TMEM263, ARL4C, CENPH, LYSMD3, RIPK3, B3GALT2, KRR1, MGAT5, PHF3, YPEL4, SELENOH, SH3GLB1, IFNAR2, ANKRD35, C4orf36, TMEM114, CDK6, CPED1, RPL34, PLCB2, POC1B-GALNT4, B4GALT4, CFAP54, HOXA13, RBM43, HTATIP2, GNPDA1, KPNA5, TMTC1, SSX2IP, CKLF-CMTM1, CDNF, TBC1D31, HDDC2, APBB1, ARRDC3, ZC3H12D, C19orf12, PICALM, NIPAL3, TSHR, KAT6B, IL21R, CCNB1IP1, SLC16A6, H2AC12, ITK, PAX5, INSL6, CNTRL, PLEKHB2, PAFAH1B2, CNOT9, TMPO, TENT5A, MAPKAPK3, RIOX2, KANSL1L, ZNF10, CCDC102B, CRYBG3, UTP3, BAG2, USP35, CCT2, TEP1, ANKRD17, AZI2, COPB1, HMGB2, AADACL4, TMEM60, RNF144A, NBL1, NSUN3, ADAMTS8, TSFM, PDE7A, VDAC3, USP37, CIC, THNSL1, SSC5D, IPO11, SMCHD1, OTUD6B, HAPSTR1, PLK2, PPP2R1B, GPR61, CENPC, KIAA0232, KANSL1, TMEM238, CYP27B1, PDE3B, DEPTOR, TIMM10, TNFAIP8, C7orf33, ABCE1, MATN1, RGS3, SNX2, CDK17, SS18, DCPH1, STIM2, CCT5, SDHAF4, CKLF, ZNF24, RRBP1, CHST11, TRAM1, ENY2, CSGALNACT2, SELENOF, MAN1C1, TRDMT1, TMEM245, CBR4, TMEM192, PGAP2, ID2, RNASE4, CD2AP, H3C7, CIAO1, SRSF11, ASF1A, FAM174B, VPS26C, CEP63, LY6G6F, RMI1, SORL1, CALHM4, LETM2, NFKB1, ZNF622, NPAT, GLUL, HADH, CHD4, KATNAL1, SPINK2, NKD1, PNKD, RAB28, JADE1, H3C12, P3H3, REST, GIMAP4, C4BPB, HTR6, DTWD2, SLC16A7, CENPK, LYSMD4, SELENON, NLE1, POU3F2, CHMP3, EPM2AIP1, CCDC174, GINM1, ATP7B, RAP2B, DTL, FYB1, CHD2, TNFSF8, ZNF639, H4C8, FBXO36, PCCB, ZPR1, IFT74, MYSM1, CXCR4, LEF1, POLR2B, DPF3, ATPSCKMT, CDCA8, TMEM131L, ARHGAP5, LEFTY1, PDCD10, CEP120, CCN4, SF3B6, CDK13, COL28A1, NEK9, TTC39B, CETP, ADIPOQ, SWT1, FGGY, LTA4H, NOD1, COL12A1, RETREG1, GATM, INTS7, NME1, SLC30A7, ARMC5, BMP3, GATA3, ADI1, EEF1AKMT3, ZDHHC5, RRP8, HNRNPK, PAICS, MBNL1, HNRNPA2B1, CCDC90B, ZCWPW2, CLP1, KLLN, PCF11, TMEM123, HMGCS1, APLF, CDCA2, METTL1, LACTB2, STAM2, SF3B1, NUDCD1, NDC80, TP53I3, CD44, LRRC40, MYC, H4C4, NCAPG, MED13L, TRIM14, SNX18, DHRS1, TMED7-TICAM2, H2BC17, ZBTB2, NCOA2, APOLD1, YTHDC2, SNX20, SRP14, HIVEP1, TIPARP, FBXO8, TRIB2, SAP30L, H2BC12, FAM76B, FOXN2, FKBP5, SYNCRIP, RAB30, MRPL3, BPGM, HOOK1, STPG1, SERINC5, CDC50A, MSMO1, TTC1, CDK4, DNAJC21, MGME1, ANAPC13, RSL24D1, NAA15, DORIP1, PABPC1, RNASE11, ORC4, JRKL, TENT4A, MRPL37, SLC35A5, ERAP2, MXD1, FAM241A, CARHSP1, THYN1, C4BPA, TMX3, POP4, NAT14, GPX8, PLCXD2, CNOT12, PSIP1, PEX12, MRE11, TENT4B, NIFK, METTL4, CA2, RPS27, SGO1, C1orf162, MRPS30, MTBP, SHISA2, ABCC12, TET2, ALG11, DOP1A, RAPGEF2, ZFP36L1, MED10, ATN1, TDRD7, CD6, XKR9, SENP6, CD247, IVNS1ABP, LMNB1, ERI1, MBD5, JUN, RAB21, DNAJC1, PIGR, BCL2, CDKN1B, SCRG1, KCTD9, ARF6, CD69, MGAT4A, TBC1D5, EOMES, MIOS, APP, GARIN3, PLEKHO1, SLC9B1, CISH, CYREN, PIK3CA, ZNF268, UBLCP1, GIN1, TRA2B, TEDDM1, TM2D3, ANKRD49, MTHFD2, DARS2, ANKRD44, ISM1, RASGRP1, MXI1, MTDH, DDX25, PTEN, STIM1, IFFO1, LIX1, ZHX2, ZNF217, QNG1, OR2T1, MR1, COA1, NOP9, GPR162, HAPLN3, MGST3, ERMN, PTGER4, GADD45G, PPAT, NPHP3, POU2F2, CSTF1, IPMK, PHLDA1, MYCBP2, MCM3, GLB1L2, GLCCI1, CLVS1, HAVCR2, ADCY4, TRABD2A, NSD3, HOXC9, BRD7, PDCD4, AURKA, H2AC11, SSRP1, DHRS12, AHR, PUM2, PLCL1, TMEM126A, ARFIP2, ZSCAN30, BTG1, NUP98, RASA1, EIF1B, MON2, THAP2, PDE4D, PROSER1, NQO2, QKI, TMEM126B, MCM8, GALC, PPP1R21, RBM8A, CNNM4, E2F3, MED7, SLC17A5, INPP4B, PAFAH1B3, ABTB2, RPIA, MRPL32, OR4K17, DUSP16, EED, NUDT4, SPA17, RDH10, ATG12, MLH1, H3C2, MND1, TOGARAM2, ZNF397, SRP19, TMEM179B, ZMYND8, H2BC3, GAB2, TSN, ASB15, P2RX3, CYLD, FBXO48, SMU1, MSL2, ANKRD42, TRAPPC8, GSK3A, GIMAP5, PLCG1, CYTIP, IGF1R, HUS1, CCDC82, DLX6, CYP2R1, HS2ST1, PRKCH, SLC25A3, ARL6, DCAF16, MTRR, OTULINL, TG, MKLN1, KHNYN, ATG3, KLF3, STK17A, PSMA2, ABCD2, TICAM2, FAM168B, RBL2, LBH, BEAN1, CDC50B, FLI1, METTL18, PSMD12, ECRG4, MARCHF8, CDK5R1, APIP, GDF10, COX7A2, GPR18, SNRK, TMEM127, DUSP4, RAI1, TSLIG3B, UPP1, SYTL2, MFAP3, H2BC11, H4C12, FAM53B, HOXC6, AGTPBP1, PGAP4, TRMT1L, DMXL1, KIF27, POC1B, FXYD2, BOLA3, TRMT6, ANKRD13C, DAB1, ZNF451, VCPKMT, DECR1, ARMC12, PTPN12, NIPSNAP2, RAB13, CD4, AFG2B, FAM228B, CEP57, DLG2, RRM2, AP2B1, MIMS1, FAIM, CHRM3, COTL1, GBP6, STAG1, TMEM140, RMND1, DSEL, ICE1, MTAP, ENKUR, PPIP5K2, CAPRIN2, GPR19, IKBIP, SLX4IP, JCHAIN
